Source: Rummagene, which extracts columns of genes from supplementary tables. Genes are given as human symbols even where the study used another organism, and not in the table's order.

Genes (2113): RAB3IP, NSD3, CGGBP1, GPAM, ZNF765, KMT2A, LRIF1, ARB2A, NAV1, VPS54, CRBN, REV3L, VPS37A, OTUD1, CLOCK, ZRANB2, RETREG1, CIP2A, TOPBP1, TAF1, HERC1, C21orf91, ZNF28, METTL4, PLAG1, TMEM245, ADD3, DOP1B, ZMPSTE24, ASCC3, ZNF292, RNF144A, GGNBP2, PDS5A, CSRNP2, M6PR, BRAF, HERC2, LRRC8B, GTF2H3, BMPR1A, ARL13B, TYW5, P2RY1, ZNF280D, AFDN, BRCC3, ANKRD42, RECQL, PRP4K, TFCP2, GOLT1B, PIGW, TMEM135, ERBIN, PCMTD2, CKAP2, CFAP97, MATR3, FBXO5, ZNF507, SERTAD2, GUF1, ZNF366, POT1, DIXDC1, LMBR1, ACER2, RORA, MAP10, GNE, JRKL, ZBTB1, FBXO11, DNAJB4, NAP1L3, PEAK1, MTIF2, POM121, USP1, ZNF345, KLF3, RCBTB1, ZBED5, RPAP3, SLF1, KRABD5, ICA1L, PTPN13, RBM48, ATMIN, ZNF805, TFRC, PGM2L1, GLCCI1, IKZF3, HOOK3, MAT2A, C5orf22, HPS5, MYSM1, LRCH3, RBBP9, FCHSD2, DARS2, NUP155, MTCL2, KLF5, ZNF493, P2RY10, TOGARAM1, SMIM15, PALLD, CASD1, ZNF140, PNPLA8, CUL2, RIOK3, PBX3, HELZ, KPNA5, ZC3H6, ZNF597, RNF170, SNRK, SOCS5, PHKB, RREB1, HECA, SUCNR1, NXPE3, ZC3H13, BLTP1, TMOD3, GXYLT1, ATG14, ARCN1, NR2C1, NCOA7, DDX18, LARP4, ZNF382, MRE11, MS4A1, THEMIS, MREG, FAM13A, TVP23B, XPO1, SEC24A, TMEM64, ESYT2, ZMYM5, UCHL5, UBE3A, C4orf46, ZBTB38, PCYOX1, USP7, MDFIC, ZNF501, TRIM36, UBA6, CRIM1, COG3, CD84, DCUN1D4, YAF2, NR2C2, SLC39A10, DNAJC24, NOL8, TRMT1L, ANGEL2, KANSL1L, SPIN1, KRR1, CRLF3, HIVEP2, AFAP1, FOXN2, SLC44A1, SGMS1, RAB3GAP2, TRAPPC13, RFX7, RFC5, SPIN4, SNRNP48, TNFSF8, OTUD6B, INTS2, ZNF776, PPP2R1B, TTBK2, RBM44, MAST4, VPS4B, SGO2, GPR82, TRIM23, TTPAL, GOLPH3, ZNF268, RNF103, CCDC186, ERCC4, ANKRD26, SBNO1, SLC60A2, VPS50, XPNPEP3, CCDC121, SLC30A5, CLPX, PMAIP1, IMPA1, CENPC, KLHL24, DNM1L, SPIN3, ZNF45, ZBTB16, RPRD1A, TRIM2, TRIM37, MAN2A1, DHX33, CEP295, B4GALT6, IARS2, HDAC9, ABHD17B, ATRX, SLC9A6, TRPS1, ACBD5, NCKAP1, PLCB1, CWC22, MAPK8, DDX46, SOWAHC, SPICE1, ADSS2, ZNF138, EML4, TAOK3, RRN3, OBI1, ZNF253, RPS6KA5, PAX5, TBC1D5, ARID5B, RAB3GAP1, ERCC6, UVRAG, FYTTD1, ZNF761, CSNK1A1L, PPP3CB, YME1L1, ZNF417, CAPN2, ZNF25, ABRAXAS2, KLF9, TMPPE, TET1, TMEM67, PRPF18, CEP57L1, KMT2E, PURA, RAB2B, ASXL2, RBMXL1, SMAD5, USP53, CDK12, SMAD2, ARID1B, ZNF677, TULP4, SFMBT2, PIK3C3, GLCE, SLC25A46, TM9SF3, NCAPD3, PYROXD1, ZDHHC13, AIDA, C6orf62, ADAT1, CREB1, PARP4, TWF1, TAOK1, GPR180, TAF2, RUNX2, FBXW7, ZDHHC20, DENND4A, OSBPL8, ZNF304, CAMSAP2, UFM1, SEC63, MAP4K5, ATP2C1, ANKRD12, GORAB, BLZF1, AHR, APOOL, HPS3, WDR47, NARS1, LGR4, ZNF124, PUS7, SMC1A, GPD2, AHCYL2, VPS13C, STARD4, ZNF860, MBD5, DHX15, TBC1D32, KLHL20, INCENP, GCLC, RMDN2, DOCK7, JMY, PWWP2A, LRCH1, CRYZL1, BRWD1, RAB22A, ZNF37A, ARFGEF2, ZNF24, LRRC8C, ZNF100, GSTCD, ZFR, RMND5A, TCAIM, COMMD2, DEK, PEX1, ORMDL1, REL, LTN1, MTOR, SLC25A30, ZNRF2, GTF2E1, MIB1, VRK2, ABCD2, FBXO48, NUDCD1, B3GNT2, NADK2, MED14, ZRANB1, ITGAV, SLMAP, TAF4, SENP1, USP31, RSBN1L, SENP7, CEP85L, FOXJ3, CNOT6, RAB6A, DLG1, ZNF510, CARF, FRRS1, VPS35, FGFR1OP2, SC5D, CDK14, ZBED6, SNX19, KLHL7, MYBL1, CPNE3, CIPC, SFT2D2, FBXL3, CEP83, CEP152, ZDBF2, S100PBP, EXD2, SMG1, ZNF12, ZCCHC7, AP4E1, TRAM1, ZNF225, IRAK1BP1, RIF1, WDR5B, TCF4, FNBP1L, GCNT1, TMEM161B, RADX, C2CD5, AGL, BRCA2, ZFP91, LUZP1, ARSK, PPP2R5C, RASGEF1B, PUM1, ICE1, ZNF829, KIF21A, DAAM1, ZNF749, ANK3, TRIP11, LRRC57, KCTD6, FZD6, ZNF181, DLAT, ATAD2B, GOPC, IKZF2, FBXO3, MCM8, HBS1L, NBPF12, ALG10B, SNIP1, SLX4IP, TAF5, UST, INSIG1, UBR5, ZC3H7A, CEP120, ZXDA, BRMS1L, IFT80, ROCK2, ANKRD13C, ITGA4, AFG2A, KLHL27, VPS13B, ZNF468, ARMC8, PRRC2C, OPA1, XIAP, ZNF644, ZNF772, PDLIM5, GTF3C4, ATP8A1, ZNF669, LCORL, EOGT, PHACTR4, POLR2M, KPNA3, CMTR2, KIN, FGD6, USP34, MYNN, USP44, RBL2, NEDD4, DST, EPC1, POLR1F, CEP170, RABGAP1L, FAM133B, RPEL1, PIK3CA, C1GALT1, CLIP4, TRIM33, SOX4, MED28, THAP12, ABCB10, SCRN3, SEC23IP, BEND4, LONP2, SMC6, PEG10, TOP2B, SSBP2, FAM135A, DCAF16, ACTR8, CERS6, BBS10, CYBRD1, ZNF75D, BZW1, MED21, CEP57, METTL14, ERAP1, MTR, SCYL3, SOCS7, ZKSCAN8, CCP110, SLC2A13, SLC25A51, GALNT4, AMOT, RB1, ROCK1, CD164, RAB30, PHF20, EPS15, EIF5, OSTM1, MOB1B, LRBA, CTR9, CSNK1G1, NEK1, GMFB, ZNF567, IPO7, FSD1L, DHFR, NAA16, ZNF43, VEZF1, TNPO1, PRMT3, QNG1, RNF138, AMER1, PPFIBP1, EBF1, RNF2, RAPGEF6, IPO8, MOB3B, FBXW2, ZBTB39, MED17, ZNF141, ZKSCAN7, MIGA1, DCAF10, TMEM106B, FASTKD1, HACE1, PAPOLA, PTBP2, ZFX, PARG, ZNF782, AZIN1, ADNP, DHX40, STK4, STAU2, WDR17, PIK3C2A, NBEAL1, ARL5B, AGGF1, TCHP, ESCO1, IDE, ZNF546, PDIK1L, PHC3, UBE3C, SLC39A6, NPAT, DHFR2, MEX3B, EDEM3, CLINT1, SCO1, ZNF264, NBPF9, ARIH1, UFL1, ZNF615, ITGB1, HNRNPLL, SLC9A7, RALGAPA1, TAF1L, PPP4R3B, CPSF2, POGK, MFSD6, KIAA0586, GALNT1, LCLAT1, EIF3A, RHBDD1, ARL6IP6, ULK2, DENND1B, ZNF714, SLC19A2, MCM9, ZNF490, LIN7C, PDP1, CCDC82, CCNT1, PRIMPOL, SLC25A36, SESN3, ZNF302, BTBD1, CNOT4, CCNT2, ITPR2, FBXW11, SPRTN, BMPR2, ZNF639, NUP205, INPP4B, EFR3A, LRIG2, PIK3CG, PMS2, TTL, CEP104, SOS1, YTHDC1, MAGI3, FAM117B, SPIRE1, ZNF550, PAXIP1, ATG12, USP42, TAF4B, TMTC3, ZNF721, PHIP, AHCYL1, EXOC5, DDX6, RAB6D, EYA3, PUM2, ECPAS, TNKS2, ZNF431, DCLRE1A, PRR11, ZNF440, GRPEL2, DESI2, TOMM70, PSMD5, ABCE1, FBXL4, BPNT2, TTC17, PKD2, PAXBP1, ZNF621, PIKFYVE, TM2D1, ELF1, ENOX2, ING3, SMC4, ZNF780B, PGGT1B, SLC25A32, NR1D2, ZNF844, YPEL2, SENP6, CLCN5, ZNF326, SASH1, G3BP2, MICU3, RANBP9, RSPRY1, WWP1, LMAN1, TMED5, ZNF283, DNAJA2, TBC1D15, FAM20B, JRK, WDFY1, CARNMT1, TMPO, TMEM38B, SLC16A1, MALT1, BAG5, SNTB1, PLEKHA8, PLEKHA3, DUS4L, ZMYM2, ZFAND4, KLHDC1, CNTRL, TRNT1, PCMTD1, NAP1L2, USP38, SLAIN2, CNOT2, SLTM, APPBP2, PRKDC, TTC33, SCAPER, GTF2H2C, PEX3, MGAT2, NLK, SPRED2, RUFY2, GCC2, LSM11, COG5, TP53BP2, FAM169A, NOC3L, ZMYM6, ZNF322, CCSER2, RFX3, XPOT, ARPP19, BTBD3, ZNF543, ZNF532, C3orf38, DYRK1A, LDLRAD4, ZHX1, UBXN4, INTS8, SRP72, CSNK2A3, DOP1A, ITPR1, FIGNL1, ZNF675, TBC1D12, HMGXB4, ATP11C, ARMC1, PLEKHF2, SLC38A2, RYK, CNKSR2, WRN, EIF4G2, TCERG1, ZNF107, ZNF780A, ENTPD7, RBM12, TMED8, LEPR, SINHCAF, NCOR1, API5, EIF5A2, TAPT1, ZNF654, PPP2R5E, PIGN, ARHGEF7, ZFP69B, NCOA3, ZNF146, ARHGAP12, KMT5B, PTPN22, MARCHF6, PRDM2, RNF6, TRPM7, TIMM23B, USPL1, COG6, RASA1, ARMCX3, SH3BGRL, FRS2, ADNP2, GLS, RLIG1, TIAM1, RIMOC1, ZMYM1, SMC2, SEPTIN2, DNA2, CEP97, BANK1, CYSLTR1, GEN1, SEC22C, MRPL19, ZNF845, PAN3, WDR44, AK9, ZBTB10, MAP4K3, STIM2, ZNF879, SEMA3C, ZFAND6, HOOK1, GTPBP8, SLC25A16, POGLUT1, ARFGEF1, ZNF207, PDE4D, UBLCP1, DSC1, TMEM68, STAM, MMS22L, MTRR, SMC5, BICD1, SRPK2, USP28, BAG4, ZNF451, POLR2B, RPGRIP1L, ERI2, SPON1, MAPK6, N4BP2L1, FEZ2, PIGM, STAG1, NMD3, NBPF3, ZNF85, ITCH, RINT1, MBTPS2, RABL3, PTCD2, ZZZ3, EPB41L2, SETX, DR1, RAD50, SNX30, SACM1L, CCNG2, NDUFS1, ATOSA, TASOR, NCEH1, SLC30A6, USP8, MRTFB, HIVEP1, KLHL36, EFHC2, POLH, AQR, ATF2, LCOR, IGIP, ZNF561, CYP20A1, RAB39B, ITFG1, TBCK, PURB, RASA2, ZWILCH, GOLIM4, SEC24B, LRRC58, PTPN11, PARP11, CYLD, GFPT1, GANC, TAF1B, REEP3, ZNF136, NCK1, TMTC4, LIN54, SUN1, ZNF154, PROSER1, ZNF529, ERO1B, ACVR1C, FANCM, KLHDC10, ZNF791, NANP, CNOT6L, SLC39A8, PALS1, ATP1B1, MYO9A, FKTN, RBM18, ZNF197, TMX3, PIBF1, SLC5A3, WDR48, QSER1, SLC18B1, ZNF724, SOCS6, PPARA, TENM1, PHF6, UEVLD, ZFHX3, PAPOLB, CHD9, C6orf120, C2orf69, LIN9, ANKRD28, WASL, TBC1D19, EFCAB14, RDH10, ZNF70, ZC3HAV1, PPHLN1, ZNF611, ZNF736, ETNK1, ZSCAN29, GP5, ZFP3, CDK8, RECK, TMEM65, GOSR1, ARL15, DPY19L4, PSD3, GATM, FAM13B, SDHC, CCDC117, TNRC6B, ABHD18, ETV3, TBC1D9, TPP2, WASHC5, NPC1, SCAF11, TAF8, FAM149B1, UBL3, MIS18BP1, GTPBP10, ASB7, JADE1, PANK1, FBXO28, PABIR3, ZNF680, TMEM123, PRICKLE1, ZNF184, NNT, NAA30, ACAD11, TLR10, BRIP1, TAB3, ECT2, CTNND1, ANKIB1, GPR174, PPARGC1B, STK17B, PRELID3B, BCOR, SATB1, CDK5R1, FAM161A, SLC12A2, PSIP1, BIRC3, GPR63, FAM107B, ATAD5, ZNF626, GLUD2, MTMR6, SMAD4, BCLAF1, NUP107, TXNDC16, FARP2, ZNF816, LIMS1, INVS, PI4K2B, BICRAL, AKAP9, ATM, MIA2, TC2N, KDM5B, CHD7, OCRL, DENND4C, NAA25, ZNF81, ORC2, ZFYVE26, SLC17A5, AMMECR1, RNF214, WDHD1, SIGLEC6, MORC3, PPM1B, HSPA14, HCFC2, DNAJC16, NIPBL, PTGER2, HERC4, SREK1, TRAPPC6B, TRAPPC11, EMSY, STAG2, DTWD2, PDS5B, NUDT21, SPAG1, SP4, ANO6, SCN3A, SMARCA2, PM20D2, PAWR, SGPP1, DCP1A, SYNJ1, TICAM2, ZNF257, LRP8, TFAM, SWT1, TCF12, SLC46A3, CEP350, RPS6KB1, RPRD1B, NIPA1, G3BP1, ZC3H12C, CBFB, SASS6, THOC2, ZNF383, AKAP11, TRIM24, GTF2A1, N4BP2, CEP44, UBN2, CCR4, SLC30A7, CBR4, HNRNPDL, CAMSAP1, BTAF1, RBM43, LANCL1, TBC1D23, ERCC8, MAP3K7, CEP20, USP16, LNPEP, WDR7, ZNF41, ETAA1, HEATR5B, AASDHPPT, ARID2, CSNK1A1, ZNF619, ZNF273, PHF3, USP48, OSBPL3, TMEM267, WWC2, AEBP2, SACS, PBRM1, SPRED1, MED1, KAT6B, KRIT1, YWHAG, CDK17, BTBD7, SEPSECS, LRP12, ANKRD33B, SLF2, PLCL1, SCAMP1, SIAH1, THAP9, KLHL9, HECTD2, GPATCH2, SLC30A9, MTX3, LIMD1, LIG4, SIK2, KMO, HSD17B12, SLC35F5, ERCC6L2, ZNF892, SYNJ2BP, FAM114A2, ZNF318, MTMR1, SEC23A, PAFAH1B1, ENPP4, ZBTB2, NCBP1, GPATCH11, ATP13A3, PTAR1, CTDSPL2, HAUS3, AVL9, AHI1, ZNF711, HSPA13, JAK1, ZNF460, DCAF17, CPOX, ZNF518B, SLC7A1, PPIG, MAML2, GMCL1, ISOC1, ZSCAN20, ZDHHC17, CHD6, ZNF407, PANX1, WDR35, ABCC4, HEATR6, ZNF426, CNST, DCAF7, UMAD1, TSHZ1, USP54, SGTB, SMC3, ZNF229, APP, GFM2, VAMP7, PIGA, PPIL4, SOX5, NREP, MAGT1, FASTKD2, CAND1, ZNF518A, GNPTAB, ZCCHC8, EML5, MTF2, ALCAM, MAP3K1, MTMR9, POU2F1, NBEA, TADA1, GARRE1, ZBTB35, PLCXD2, RPE, ERLIN2, CRY1, CLIC5, ZNF430, SCYL2, UTRN, ATR, MRPL42, AHNAK, ARID4B, GTF2H1, TRAK2, AGPS, NCR3LG1, FAM76B, ZFP14, RAP1B, SCAI, SLC36A4, PTGER4, CREBL2, THUMPD1, SLC35B3, UHRF2, CAAP1, HAUS2, SKIC3, ZBTB26, EDEM1, TMEM200A, PIK3R4, FBXO34, TMEM184C, OTULIN, UPRT, CRYBG1, ATL2, GNG2, LMBRD2, ARHGAP5, TRERF1, DENND6A, TRAF6, NECTIN3, USP37, ZSCAN12, KBTBD8, SRFBP1, FUBP3, FUBP1, SLC35B4, ZNF484, ZNF92, BPTF, ARMCX5, COX20, USP24, TNRC6A, PRKAR2A, CCNYL1, SPTY2D1, MAP9, SERAC1, OXR1, TSPYL4, AP1S3, SCAF8, HSDL1, RUNX1, PLEKHM3, L2HGDH, PDPK1, IPCEF1, LY75, HS3ST3B1, DNAJC21, RIC1, DDX21, ODR4, RSBN1, PCM1, ICE2, DARS1, TNFAIP3, SIRT1, GDAP1, COPB1, PPP4R3A, IKZF1, MBNL2, TMED7, SKIL, ZDHHC2, ALDH6A1, SLC30A1, GIGYF2, HEG1, CLIC4, RO60, MBTD1, DNAL1, TDG, PIK3CB, STXBP4, SNX16, CDYL2, PRKAA1, CNOT1, FAM217B, UBASH3B, TSC22D2, PRMT9, TTC39B, CSNK1G3, EIF4EBP2, CD47, ZNF770, HDIP1, MTDH, LEMD3, RAB12, THAP6, TRDMT1, MSANTD4, MTAP, ZNF678, THAP5, RABGAP1, BRD10, PPAT, TMEM87B, SNAPC3, RAB11FIP2, PRR14L, MANEA, MINDY2, PDE12, ATG2B, ZBED3, PANK3, DBT, AP3B1, GFM1, STRN3, CFAP418, PRLR, MBLAC2, RNASEH1, MTREX, PIAS2, RFWD3, EDRF1, ALAD, MED23, RSF1, HAUS6, GNL3L, RALGAPB, ZNF609, PCNP, ESF1, UBTD2, VWA8, RANBP2, PLEKHA1, SANBR, FASTKD3, SEPTIN10, ZNF234, TCEANC2, SLC25A40, DIS3, EHBP1, FBXW8, DIMT1, NIPSNAP2, MED13, AASDH, PPM1K, PEX13, ARNT, EIF2AK3, PRRC1, ZMYM4, REST, NHLRC2, ATAD2, ZNF260, USP33, ZNF254, PAPOLG, IKZF5, SUCLA2, PMS1, NEK4, MACROD2, PTER, CTSO, AGO3, IKZF4, PHLDB2, SECISBP2L, RCN2, NUP153, KCTD20, WDR11, PUS7L, ZBTB44, MYCBP2, CPED1, XPO7, KLHL42, NAA50, SELENOI, RNFT1, UBQLN1, ZNF684, GAPT, STYX, CEP135, ERN1, SAV1, TMEM39A, UGGT1, BDP1, RTKN2, SOCS4, SRRM1, ARHGAP32, SRGAP2B, LPAR6, ARHGAP21, STX6, MIS12, GPR75, CASTOR2, DPY19L1, LYPLA1, ZNF557, REV1, DNAJB14, ACVR2B, DACH1, FBXO30, ABHD13, LRRC37B, UTP23, SKP2, PRKAG2, BBS7, PPIP5K2, ZNF148, ZKSCAN1, PAG1, CLCN3, SNTB2, CDK13, IPO11, ZNF449, POMK, BRI3BP, CDC14A, DOCK11, ACBD3, SPAST, DDX52, PRKD3, MMUT, RFX5, LRRCC1, MPHOSPH9, TMX1, BLTP3A, NEMP1, PREPL, NAA15, SRGAP2C, GPR135, CUL4A, RPS6KC1, CUL4B, WDR36, LARP1B, DGKH, ZC3HAV1L, MINPP1, MINDY3, RAD21, EPB41, ZGRF1, KLHL28, HELQ, ZNF708, BIRC6, GTF3C3, DPP8, FBXO22, COX18, ZFP92, NFAT5, FERRY3, CREB3L2, FKBP14, UBE2Q2, GOLGA4, GAN, TRIM44, NRAS, SCML1, ZNF160, CDKN2AIP, RNF19A, CLDND1, ZBTB41, LRRC40, USO1, ARL5A, INO80D, CEP76, SYNRG, LMLN, GOLGB1, RLF, RPS6KA3, CHML, SYNJ2, IBTK, ZBTB6, PPP4R2, TENT4B, SERINC5, CDC40, PDE3B, TUBGCP4, PRPF40A, SCRN1, SLC4A7, MAN1A2, ZNF605, DMXL1, HDGFL3, NAPEPLD, DHX36, NF1, ZNF432, RAP2A, XPR1, ATF1, RUFY3, RBM15, HP1BP3, FEM1B, STK26, FOXJ2, UGCG, SLC35D1, WAPL, TOB1, ALG10, ALG11, SQLE, NDFIP2, COBLL1, GPATCH8, MIER3, PRNP, VPS13D, TBCEL, SNX4, DTHD1, PPM1L, PLXNA4, ZYG11B, KLHL11, METTL15, UBXN2A, ATXN3, RNF14, CFL2, POGLUT3, ZNF616, TNFRSF10A, ATP2B1, ZMYND8, MTSS1, ANP32E, HACD2, SUZ12, CEP162, DSTYK, PLEKHG1, CCAR1, ZNF397, MSL2, RAD54L2, SLC26A2, CD2AP, CRYBG3, PNPT1, SLC33A1, PTCH1, PDCL, EAF1, PCSK5, FYCO1, ZNF627, RBM41, SMAD1, L3MBTL3, RAB39A, PSME4, PHTF2, NUP160, TRUB1, KIF3B, FMR1, NT5DC1, TRAPPC8, RDX, NUP43, FOXN3, DCLRE1C, SERPINB9, TMEM131, SAXO6, CNOT7, TRMT13, NOM1, LAX1, DCUN1D1, ATP6V0A2, YTHDC2, EFCAB13, NUBPL, MKRN2, PRKCE, SESN1, NUS1, ZNF737, MEF2C, PPWD1, ZNF614, SRSF10, CELSR2, TMEM192, NUP54, GABPA, AASS, CMTM4, UBR3, PBLD, PRKCI, CD226, QTRT2, ZNF189, SUCO, EMB, NAT1, ZNF681, CILK1, CTTNBP2NL, EFCAB7, SIKE1, DOCK10, SAMTOR, KLHL6, ZNF569, IL6ST, PATJ, PDCD6IP, NPHP3, SLC41A2, RBBP5, CHAMP1, SENP5, CCDC15, WASHC4, ANKRA2, SPDYA, RAPH1, KCNQ5, ZBTB21, LACC1, UGT8, ZNF519, ZNF236, VHL, ZFP30, ZNF217, UBR1, ANKRD17, ZNF367, GPR34, GPALPP1, FRYL, PDK1, ZNF638, KMT2C, APPL1, ZNF235, LYSMD3, KIT, PLS1, ANAPC1, TWSG1, LRRC8D, EEF2K, NEMF, SMARCA5, ABRAXAS1, EP400, BARD1, RPRD2, KRAS, KIAA1586, TNKS, ZXDB, UTP14C, DDX20, CHORDC1, PHACTR2, RC3H2, VPS36, PHLPP2, ZSCAN23, LRP6, KLF10, SLC35A3, WDPCP, CDKN1B, UBE4A, CLASP2, UHMK1, LZIC, KIF27, WDR20, TTF2, LNX2, PRDM10, CCNG1, ZNF701, SLC30A4, MYO5A, MEX3C, KTN1, HYCC1, TMEM170A, ZNF180, SMAD3, TLK1, UBXN7, LSM14A, INPP4A, CAPRIN1, ZMYND11, KCNA3, C18orf54, ZNF664, CBLL1, SS18, PIK3R1, TSLIG2, TAF1A, PABIR2, ZNF441, SDE2, EIF2AK4, KDM3A, RNF168, TERF1, ZCCHC9, CASP8AP2, ATRN, SRSF1, CAMK2D, RNGTT, SGPL1, NXT2, CDC7, CDC27, GALNT7, KBTBD6, KDM5A, PLEKHA5, ARHGEF6, YES1, RBAK, EEIG2, ARHGAP18, SLC10A7, OMA1, PDHX, ARHGAP31, CUL5, FNDC3A, EPC2, PGM3, ZNF436, COL19A1, SPRING1, PABIR1, GOLGA5, IMPACT, ZCCHC4, DNAJC27, PDP2, PER3, KAT2B, U2SURP, FPGT, HS2ST1, HDX, GPATCH2L, USF3, ZCCHC14, NRIP1, CD200R1, HOMER1, ATF7IP, USP6NL, KCTD3, CDC42SE2, GCLM, UBP1, CLCC1, XPO4, GPD1L, NEK9, SMURF2, NHLRC3, ZBED4, MGA, FMO5, AP5M1, SYNCRIP, TBC1D4, ZDHHC21, SGPP2, KATNAL1, ZNF182, AFF4, ZNF280C, RALGPS2, PCBD2, ASH1L, CCDC18, ZNF718, CHD1, ZBTB43, SMARCAD1, STX17, MLLT10, RCHY1, PARD6B, DDX42, DDI2, NR3C1, QRICH1, FER, THAP2, KLRC4, HUS1, MON2, NEK7, TANC2, CDC5L, MTPAP, ZEB1, SETBP1, ANKRD46, ABCD3, ELK4, FAM199X, SHPRH, TASOR2, RFC3, CCDC47, SLC25A24, HSD17B4, ZNF623, MFAP3, ZNF585A, SYDE2, CANX, VPS13A, KIF20B, ANGPT1, SETDB2, ZNF793, HMGCS1, CCDC6, GNPDA2, RBM12B, HECTD1, KLHL15, MAP3K21, ZNF699, ZNF551, PAQR3, PER2, BTLA, ZBTB33, MCFD2, DYNC2H1, ZNF347, CPSF6, NEDD1, DNAJC10, IREB2, SLC38A9, KIAA1143, NFXL1, MBNL1, SLC16A7, TSEN15, TXLNG, NAPG, OSBPL9, EEA1, TMF1, CYB5D1, MED13L, GDPD1, ANKRD44, DUSP19, MOSMO, VKORC1L1, LPIN1, MPP7, STT3B, VEZT, FNIP2, ATAD1, MTMR2, POLK, GPR171, TMEM209, USP45, RNF38, F2R, YOD1, CHM, RB1CC1, PPP6R3, TES, ZNF91, THAP1, SCP2, GPRIN3, AP3M1, PCDH9, ZNF800, RNF125, CEP192, CCNJ, TENT2, PLAA, ELK3, MTM1, CAPN7, ZNF624, FBXL17, DCK, ATE1, KIF3A, VIRMA, BLOC1S6, XYLT1, SSX2IP, RBBP6, ACADM, TUBE1, RABEP1, TMEM182, USP12, ARAP2, CPLANE1, RFXAP, GOLPH3L, ZNF562, SLFN5, CSPP1, GPR15, MTO1, MTMR12, CALCRL, CCDC50, ZFAND1, ANKMY2, DCPH1, ACLY, ALMS1, TGFBRAP1, INTS6, ZC3H11B, PIGK, PLCL2, GBE1, ZNF573, OTUD4, USP46, HELB, TMEM168, BBX, GAPVD1, SWAP70, STXBP5, LATS1, CDC73, DHX29, GZF1, ATP2A2, G2E3, C5orf24, TRPC1, NCBP3, INPP5F, CCDC88A, HEATR5A, NFYA, PLEKHA2, TMEM128, CCDC91, CHURC1, LYRM7, AGPAT5, LNPK, RBM26, ZBTB11, SMIM13, TCAF1, SEPTIN7, TM7SF3, ATP10D, AFF3, ADO, PCNX4, DIPK2A, PGAP1, ZFP1, TTC21B, PDXDC1, ZMAT3, TAF1D, AP1AR, SMG8, MTERF1, MSH3, KIF16B, ZC3H15, LZTFL1, ATP7A, VPS41, WNK1, JADE3, IRS1, VAMP4, ZNF33A, SON, MARCHF1, CYP4V2, SLC4A1AP, MAF, ZNF525, DIAPH2, PUS10, KCTD9, DMD, DIS3L, ANKRD50, ENTPD5, KIF2A, SLC11A2, USP14
Column: 41590_2019_347_MOESM3_ESM.xlsx-ENSG_IDs-m1_b

Genes (1170): EIF3G, LYSET, RPL36AL, VPS33B, BABAM1, CHAF1A, SEC13, GEMIN6, EEF2KMT, GNA11, PFDN2, ARL2, EIF6, CCDC71, EVA1C, KARS1, RNF121, RTCB, EMC6, GPATCH4, HMOX2, PCGF1, HINT2, RABEPK, POLR1H, PHPT1, EIF4H, RNASEH2C, MRPL41, MIEF2, HLA-DPB1, ZNF394, TRAPPC4, SELENOH, UQCC4, AGAP3, TPRN, ATP5F1D, DNPEP, EIF4A3, FDPS, NSDHL, MALSU1, RNASEH2A, BCL2L12, PSMB2, KYAT1, FEN1, TMEM121, ZPR1, GTF2E2, CCDC12, XRCC6, ZNRD2, PTGES2, NDUFS6, NDUFS8, TOMM22, NDUFA8, MRPL27, DDX49, ECI1, DNAJC17, SCAMP3, SNRPG, PFN1, GSTP1, CCHCR1, UBL4A, UQCRFS1, PRPSAP1, PBXIP1, MRPL10, CLTA, ECE2, MIF4GD, SERPINH1, SPPL3, UQCC5, PIN1, NDUFV3, ADRM1, ABCF2, MED9, PFDN6, CHCHD1, ZNF446, HDDC3, ATP5IF1, MZT2A, PTRHD1, LCMT1, PDLIM1, SNAPC2, ZCCHC17, BANF1, WDR83, VAMP8, PSMA7, AAMDC, HENMT1, ZNF768, TMEM147, TFPT, BCL7C, NDUFB7, NCBP2AS2, IDH3G, C19orf73, MYL6B, ANAPC11, PLCD1, PGLYRP2, ZNF672, CNPY2, CD151, RPS9, MRPS18A, SYCE1L, HMGA1, MPG, CSKMT, METRN, PTMA, MRPL12, PARD6A, HAX1, DGUOK, SENP3, FUOM, DTNB, PPM1G, HMGCL, VPREB3, FLYWCH2, FOXRED1, NDUFAF2, LRRC41, DGCR6L, PITHD1, UBOX5, COX6A1, ZNF174, CERS4, NACA, VPS4A, EXT2, SEM1, RMND5B, ANAPC15, ATP5PD, TMEM129, HSPBP1, R3HCC1, DYNLL1, CCDC107, STX8, GNG3, PTRH2, PSMA5, MAPK11, FDXR, FOXJ1, EMG1, ST3GAL3, METTL1, PCCB, TACO1, SNRPA, VAT1, LENG9, RPUSD1, PLIN2, SMARCD2, POLR3GL, TMSB10, MRFAP1, NHP2, SNUPN, UQCRC1, TNFRSF18, HSPB1, PQBP1, APOL3, STAP2, NUBP1, MRPS5, CCDC22, CISD3, BOP1, UQCRQ, PSMD7, TSPAN33, LMNA, MGST3, COA4, ATP5MC1, MTFP1, FKBP2, UTP14A, PRPF31, UROD, RAE1, RNF25, ASTN2, NFU1, MOB2, TOMM40, PIGT, SRP68, NUDT1, ARFRP1, CHST12, IFI27L1, PCBD1, GPATCH3, FAU, KCTD17, COQ5, ALDH16A1, SDHAF2, RUSC1, HNRNPAB, DDX23, NDUFB8, RPS11, SRPRB, GSS, THAP3, SMIM12, RHEBL1, SSR4, UBE2L3, RCE1, ZNF32, CD74, SLC52A2, SLC25A6, MED10, POLR3C, FAM174C, SPINT2, CNP, CRIP1, GID8, CUTC, AMFR, ALG1, CCDC137, PSMG3, FTSJ3, SMG9, MIF, PRKCZ, HCST, AKIP1, MCRIP2, INTS5, SLC39A3, NTMT1, C1orf216, HES6, LSM6, ADISSP, TRAPPC2B, SEC61B, BAIAP2, TCEA2, UCP2, HIKESHI, JUND, ZNF517, WDR53, MAP2K5, AAR2, ZNRF1, TSR3, DDX39A, VCF2, EPOP, NDUFA11, INKA1, GPN1, FXYD5, RRP7A, MRPL20, PDZD11, SLC25A19, EIF3D, EFNA3, HNRNPL, SDHAF4, HLA-DMB, RBM42, NUDT8, RNF7, TMSB4X, TIMM50, MRPL21, THAP4, EIF5A, ZNF771, ERP29, GLMP, H2AX, CREB3, TXNRD2, VAMP2, MCRIP1, EZR, NBDY, PWWP2B, MEX3D, CCT7, BCL7B, NHERF2, SNRPF, EIF2B4, HSCB, TIMM23, SMARCB1, USP39, FAM234A, VDAC3, GATB, NACA2, BORCS6, POLR1D, RNFT2, DNAJB2, REEP6, BYSL, ZDHHC16, HLA-DRA, HRAS, TSSC4, MEA1, FARSA, GPKOW, AP4M1, RBM14, CELA1, SHPK, ZNF784, FN3KRP, LHPP, FAHD1, SCAMP2, DHPS, BOLA3, TMEM258, TMEM187, DPM3, UFC1, TMEM109, HMG20B, NDUFB2, HNRNPUL2, LSM2, RGS10, AP1S1, DLGAP3, NME3, PTPMT1, CHMP6, CFAP184, ZNF579, MRM3, DPAGT1, CCR10, RPL22L1, LYRM9, ADAT3, SLC35B2, MCRS1, ZNHIT2, MPV17L2, ZNF576, MRPS7, NRF1, TSR2, SRI, TEDC1, COX7C, RHOC, B3GAT3, B4GALT3, ILRUN, ZNF16, HDGFL2, SPECC1L, GINS3, RPS12, STUB1, ECHS1, FLAD1, CCDC85B, SRM, URM1, MED26, ECH1, HNRNPCL1, SLC10A3, PIH1D1, MRPS15, NSUN5, TMEM38A, ATP5F1B, NELFE, SMPD1, ACAA2, ACOT13, CALR, MRPS11, P2RX5, TMEM150A, ITGB1BP1, FADD, SPINDOC, PTDSS1, MRPL37, CPSF4, ITPA, PSMB6, ZNF358, AHSA1, ARMC5, MRPL11, BABAM2, PIN4, B3GALT6, CTNNBL1, MLST8, TPGS1, KDELR1, PFDN1, APRT, PDCD2L, TPRA1, COX10, TOMM7, OXLD1, NAA10, PRR7, STOML1, QDPR, HIRA, ETFB, MRPL2, POLR3K, LENG1, MRGBP, CHRNB1, KATNA1, ACP5, AKR7A2, C1orf56, MRPL47, ALYREF, PPIB, ATP5MG, INO80C, MAGOH, ARHGEF5, FIS1, TTI2, TMEM229B, MTLN, C1orf35, EIF2B3, ZNF830, MRPS23, SLC3A2, EMD, SWI5, ZNF219, EFNB1, IFT43, NME1, TMEM141, GNPDA1, GSTZ1, MRPL15, CCDC124, NDUFB10, IDH2, FBXO10, ERGIC3, ATP5MF, TMEM81, YIF1B, TMUB1, MLYCD, NAT14, ADCK1, SLIRP, BBLN, THAP8, STING1, CBY1, ATP5F1A, ARMC6, NDUFAB1, SNF8, UCK2, TUFM, SIL1, NR2F6, LRRC20, CHAD, FKBP4, ANAPC7, TGIF2, COMTD1, C16orf86, NECAP2, DCPS, SGTA, VPS33A, PAOX, COMMD3, FBXW9, CCDC51, RCC1L, BTF3, COPRS, SMIM26, PELI3, ACOT7, TAF6L, TSFM, POP7, NUDT14, RETREG3, DPP7, COMMD7, DOK2, TPPP3, ABCF1, MT1F, MRPS12, CBX8, NDUFAF3, TMCO4, STX18, COMT, SHLD1, ACOT2, SFXN4, TMEM186, PDCD1, COA3, MVD, MPV17, ATPAF2, SLC25A5, RRP36, RPS15, PRR5, REX1BD, RPS24, RYR1, MORN2, RPUSD3, TERF2IP, BLCAP, COPS9, CCDC167, NMB, TXN2, MOSPD3, TMED9, HNRNPM, UQCRB, C15orf61, RPP38, TMEM9, RP9, DCTN5, FEM1A, SMDT1, MDH2, MRPL14, BNIP1, AIP, THG1L, FAM50A, EEF1D, ICAM2, VPS72, CD320, UBE2S, NTAQ1, RITA1, COXFA4, TMEM160, EDF1, SLC33A2, GPAA1, NUTF2, NAXE, PTRH1, HCFC1R1, ACD, CENPX, CLPP, PNP, TRIR, B4GALT7, DHRS4L2, NUDT18, MRPL52, C19orf53, LRRC23, COX4I1, GFER, KRT10, RPL39, PUF60, S100A10, RHBDD3, FIBP, MED27, EXOSC1, MRPL34, UBE2T, DCXR, NENF, NDUFA9, KAT5, KRABD3, CYB5D2, NUBP2, RNF113A, TIMM22, RPL39L, POLR2E, XRCC1, NDUFB11, SSBP4, PTDSS2, DALRD3, HLA-DMA, POP4, TMX2, TMEM39B, ALDH4A1, MRPS18B, PES1, COX6C, DDT, WDR18, POLR2G, ADA, DOLPP1, DNAJC30, COX5A, PHB1, PSMB7, APOBEC3C, ADI1, SNU13, ZNF691, DOHH, P4HB, ELP5, YIF1A, ZSWIM3, AVEN, LRRC42, RPP25L, FBXL15, ZDHHC24, ANKRD39, APTX, DBI, AATF, SARS1, GMDS, FBXW5, PBDC1, C1orf122, AAMP, MYL5, SPHK2, NDUFS7, CIB2, ATP5MC3, COPZ1, ZNF821, POLR2L, RNF126, CIAO2B, PHB2, MED19, TSTD1, GPX4, FAM110A, SSR2, LSM7, IGFBP4, HIGD2A, PSMD2, ZNF688, CITED4, HDHD5, SLC39A7, H1-10, CARHSP1, DTYMK, TBC1D13, MRPL51, CHTF8, FITM1, HINFP, TBCA, PGAP2, PHETA1, GTF3C5, SMS, ERCC1, MYDGF, TUBB, LMAN2L, CBR1, MED18, SUMF2, ATP5PF, SF3B5, UQCRHL, CIAO3, GIMAP1, CPTP, PDE6G, FDFT1, TMEM214, EIF3K, UCK1, UBE2Z, MRPL43, CZIB, PSMD8, SNRPB, ETV2, ZNF428, PC, CSRP1, NDUFB9, DOLK, GHDC, AIMP2, HEXIM2, COPS3, NAGLU, ZNF622, MRPL54, SZRD1, TRMT112, THOC3, MRPL36, LTB, MRPL17, PPP2R1A, EIF2B2, ZNF581, ENSA, CD4, SURF6, ZNHIT3, FMC1, EMP3, NDUFA6, BRF2, ENO1, TMEM53, SPAG7, SLC35D2, TMEM138, PDE6D, MBLAC1, ZP3, ZNF511, HYI, PEX16, RBX1, LSM4, EIF3I, IGBP1, RPL28, LIMS2, WDR25, PDRG1, QPRT, MRPS21, AIFM1, SLC35H1, MRPS33, STIP1, KEAP1, PDIA3, NHERF1, APH1A, STK32C, ANP32B, MRPL57, ALKBH3, HDAC3, PEMT, ZDHHC1, TMEM238, CHCHD10, RPA2, DNAJB1, CFDP1, DNAL4, SYS1, COMMD4, GNB1L, KTI12, KHK, AAAS, SLC25A3, PEX14, CHLSN, GARS1, BEX3, SLC25A1, MPND, TEX264, VKORC1, CENPB, DEAF1, ATG101, COX14, PEX6, EEFSEC, PTPA, ATP5PO, DHRS1, MRPS34, ZRSR2, MBD3, SHISA8, SRRD, CKB, TOMM40L, UBXN1, NABP2, ABT1, MGMT, CKS2, RNPS1, NOC4L, MCAT, ISCA2, MLH1, ANKRD37, HDDC2, GPR132, THOC6, TMEM208, CYC1, CHST14, RNF26, C8orf82, RTL8A, TRPV2, PAFAH1B3, ZNF629, LAGE3, PRDX4, HAUS8, SURF4, CHCHD2, EBPL, SEC61A1, PUSL1, EIPR1, CHCHD5, MRPL58, G6PC3, GPR25, NUDT2, MRPS2, CDK5, PSMB5, DMAC2, ALKBH7, NUDC, TSPAN17, AHCY, PARK7, ENDOG, IFT52, MISP3, PPP1R14B, CCNQ, DYNLRB1, YJU2, SMIM7, GALE, ALKBH5, SLC27A1, PSMC4, ZNF593, PRDX1, CUEDC2, NOL7, ILF2, PARS2, ZDHHC4, CRELD2, POLR2I, ATAD3A, GTF3C6, PINX1, TIMM10, ABCF3, COMMD1, NME4, RPN2, NASP, HSD11B1L, SLC35A4, ATP1A1, C8orf33, TMEM256, ENHO, IMMT, UQCRH, TMEM161A, SLC35B1, PARL, OGG1, TCEAL4, NDUFC1, CCDC61, OXA1L, RPS10, EPHX1, ASB13, PAAF1, CKS1B, YARS1, SELENOS, ARHGEF19, ALG3, RTRAF, TM7SF2, PLEKHA4, HADHA, SLX9, C14orf93, WDR70, MAPKAP1, GPSM1, CAMTA1, PMVK, DDRGK1, C1orf50, SURF2, PEPD, AKR1A1, ZSWIM9, MON1A, CTNNBIP1, SELENOW, SGF29, HCN2, COX17, MICOS13, ANKRD54, RPS27L, CDC37, KLHDC3, ACADS, NSMCE1, ATP5MC2, WRAP53, BUD13, PNPLA4, TRNAU1AP, RPL18A, PARVB, YDJC, PLEKHF1, ATP5ME, MMP17, TIMMDC1, MAF1, CLEC10A, CMC2, SLC25A10, CD72, PMM1, PEX39, EMC8, ZSWIM7, PPDPF, CFAP298, METTL13, PSMC5, EBP, RANBP1, CHTOP, CIAPIN1, SLC29A3, YIPF2, NDUFS5, SIVA1, UQCC3, SNRPC, CMTM7, ETHE1, SNRPD3, MAN1B1, SLC48A1, MYG1, EMC10, EMC4, MRPL16, HSD17B10, FAM43A, NDUFS3, PLAAT3, ATRAID, POLE4, CLN6, NUDT16L1, STOML2, DUT, FAAP20, MRPL40, ROMO1, RPL26, ERCC5, TRADD, DHDDS, METTL26, EBNA1BP2, ISOC2, NAGPA, TUBA1C, TUT1, TOE1, PDAP1, MRPL22, ARPC5L, RNF187, MRM2, ATP6V1F, PNPO, PSPN, ANTKMT, MANF, RRS1, PREB, PRADC1, SERPINF2, RCC1, RPS19BP1, RPL26L1, SPATC1L, MRPL24, TXNL4A, C12orf43, SND1, CNFN, TOP1MT, TOR3A, SDHAF1, TIMM13, UQCR10, PAXX, DRG1, CRYL1, SDF2L1, OCEL1, FRG1, PYM1, SSNA1, PEDS1, DNAJC8, RPP25, DDX41, PLAAT4, TMEM101, GNGT2, TOMM34, C11orf24, PAQR7, SNRNP25, DUS2, PSMC3, SLC2A8, GADD45GIP1, RAB34, NDUFA3, SERPINB6, CCDC32, VOPP1, FNDC10, SMIM20, NGDN, SMKR1, FUNDC2, PRX, UBE2Q1, NDUFA13, RFC2, DOK7, RABGGTA, DYNC2I2, IDH3B, SLC61A1, CALM3, DTD1, LGMN, SPSB2, IFI27L2, NDUFAF8, HDAC11, CCDC86, PNKD, SLC27A4, MRPL55, EIF2S2, MT1X, GCHFR, COA8, SAC3D1, PI4K2A, DHRS4, SWSAP1, CTU1, SPRYD3, TMEM102, CDK2AP2, LAG3, GPS1, RUVBL2, GMPPA, PPP1R7, EEF1AKMT1, DAD1, COQ9, CLEC11A, APEX2, JAGN1, COPS6, DNAJC7, RNPEPL1, FAM53A, CHID1, RBMX2, UCHL3, ZNF444, EMC9, SMAGP, NTHL1, CD99, EIF5AL1, NOP16, SNX8, PTGIR, CIB1, NDUFB4, CETN2, UBAC2, SLC50A1
Column: 41590_2019_347_MOESM3_ESM.xlsx-ENSG_IDs-m2_b

Genes (298): LUC7L, DNAH1, ZBTB40, GABBR1, TGM1, MSH5, MZF1, ITGA10, CACNA1F, FLYWCH1, TEKTIP1, LASP1NB, AGAP6, RHPN1, COL11A2, NDST2, PRRT2, SUPT7L, PLXNA3, DNHD1, UNKL, ROBO3, KIFC2, KIZ, LAT, SFSWAP, ANKZF1, NRBP2, NUDT17, PHC1, C2orf92, SPNS1, CACNB1, LEAP2, STARD9, LZTR1, MSS51, IFT27, SLC23A3, AGBL2, MSANTD2, L3MBTL1, FCRL2, SLC25A35, HDC, MTRF1, PLCH2, FHIP2B, WBP1, CDH23, RIC3, HDAC6, ABCC5, ATAT1, ZNF266, SPEG, PLA2G6, CBLN3, ZNF862, SLC37A4, ADM5, TPCN1, KCTD7, PLSCR3, SH2B1, PPP1R3E, ABCB6, ULK3, GPC2, LYSMD4, VAMP1, PLA2G4B, GET4, QRICH2, POMT2, ANKLE2, CDK20, ZNF514, CLK2, TTC16, DCAF8, IL11RA, NBPF15, CCDC154, HMBOX1, SRSF7, MEGF6, RELL2, CRAMP1, HCN3, CNTNAP1, MAN2C1, TTC34, OTUD3, ARHGAP33, CENATAC, SRSF6, RPL36A, POLG2, DLEC1, NPHP4, CACNB3, PNN, TTC31, TOP3B, AMY2B, AMT, MTG1, C11orf21, PSMC1, SLC26A11, GPS2, AKAP17A, NISCH, ACAD8, OGFOD2, EZH1, SEC31B, WDR97, SP140L, CUL9, PAM16, LENG8, RCCD1, ZDHHC11B, TNPO2, DDX55, KSR1, ENGASE, WDR90, TRIM3, TSPOAP1, ZNF606, PIAS3, CILP, EME2, NEIL1, METTL3, NICN1, TSPAN32, KRTCAP2, STX1B, C21orf58, SLC45A3, CHMP4A, FUS, VEGFA, ARRDC5, SLC6A16, CES4A, CAPRIN2, USP35, SLC22A17, VPS52, SYNE4, EFHC1, RABL2A, GSTM2, PRSS53, VMAC, NOXA1, TAF1C, DNASE1, CALML6, TBC1D20, KLHL17, TIGD1, MYO15B, TUBGCP6, TCTN1, MRNIP, DNMT3A, LY6G5B, UBAP1L, MYH3, DDX39B, PABPC1L, RABL2B, ODAD1, ECHDC2, ADAT2, CFAP44, POFUT2, TOM1L2, KCNIP2, CRYGS, MAPK8IP3, SECISBP2, CCDC180, FLCN, TRIM66, FGFRL1, GOLGA8B, C1QTNF6, NLRP1, QSOX2, HEMK1, PILRB, NEURL4, SETD4, TTLL3, NXF1, CCNL2, WDR73, CYTH2, SLC4A8, TAS2R4, PAN2, ERP27, ZDHHC11, GALT, RNF207, METTL17, PIGL, NIPSNAP3B, ALS2CL, ZNF785, ADGRB1, WDR91, KCNC4, ZNF251, SUSD2, SNX15, CFAP70, GSDMB, TMEM63A, PRPF3, NFATC2IP, LCN12, PTCH2, ASIC3, PATL2, SRSF2, TPM2, TMEM120B, KLRK1, RPP21, SLFN13, CORO6, CCDC9B, CPT1B, ENO3, GNRH1, SNRPA1, IL18BP, LTO1, UNC5CL, ZNF548, MRPL38, OVGP1, BACC1, ZNF211, JMJD7-PLA2G4B, ZNF169, IKBKB, SRSF5, ALKBH6, PRDM15, ANKRD10, FANCD2, OTUD7A, LBHD1, FAM219B, SCNN1D, DPH1, EGFL8, GOLGA8A, ERMN, WDR27, SCLY, TMEM143, DFFB, PNMA3, FLT3LG, PIGG, APBB3, SGSM2, AARSD1, MYO19, KCNAB3, STK36, MRI1, ADHFE1, ZMIZ2, SLC17A9, SUGP2, DCUN1D2, MAP3K12, AKAP8, MC1R, GIGYF1, VIPR1, PPP2R3B, SLC25A45, TGFB3, SETD6, STRADA, P4HTM
Column: 41590_2019_347_MOESM3_ESM.xlsx-ENSG_IDs-m3_b

Genes (268): PGGHG, BGLAP, SGSH, GDPD5, HSF4, ARL6IP4, ATF7-NPFF, TRAPPC14, METTL22, WDR45, MTFR1L, CLCN7, CLASRP, TMEM175, EGLN2, GCM1, DND1, GSDMD, IQCN, ZNF692, SLC26A6, SULT1A2, RNASEK, ZGPAT, METTL25B, PDE1B, DELE1, SAP25, FAM209B, DPEP2, ATG4B, CCDC159, AKT1, SPACDR, TAGLN, ARHGEF1, MADCAM1, NUP85, PCOLCE, INO80E, CAMKK1, TEX22, PIP4P1, AP1G2, PHKG2, CRACR2B, TFAP2E, CDK16, AMPD2, COL9A2, CEACAM19, GCNA, ATP2A1, RDH16, TBCC, MDK, RNF215, SIRT7, ARL16, SFXN3, ZBTB48, NECAB2, HDAC7, CHRNE, UBXN11, HDAC10, RNF166, VENTX, EWSR1, TMEM80, SPAG8, CDK11A, BNIPL, HARS2, FCHSD1, FUZ, AP5Z1, SLC25A34, CRTC2, PPM1N, DAPK2, TMEM86B, ITGA7, TEPSIN, IZUMO4, SKIC2, UBA7, PLK3, TMCO6, FAM209A, INPP5A, ZMYND10, GFOD2, LRRC46, ZNF839, GNMT, NADSYN1, COL18A1, TMEM253, MNMIP1, TCAP, PTP4A3, FAAH, SLC67A1, PAQR6, TNNI2, OSGEP, DNASE1L2, PGAP6, TNFRSF14, EXOC3, S100A13, PARP6, PPP1R12C, LRWD1, SAP30BP, ABCA7, AKAP8L, FAM193B, CHKB, RAB37, NFKBID, ACAP1, NDOR1, F12, C1QTNF12, DPEP3, LETM2, ACAD10, SNORC, CFAP45, FBXL8, RBM6, DBN1, MICALL2, PROCA1, PLEKHG3, WRAP73, SIGLEC10, CHRNA10, TRAPPC12, SELENOO, TRIM41, SSH3, KCNK7, MAP1LC3A, SLC8B1, STARD3, IP6K2, HLA-F, PNKP, SPNS2, C8orf58, DGAT1, CRABP2, TIGD3, THBS3, ACADVL, TNNT3, TP53INP2, MTCH1, CDK5RAP3, CARD19, PDLIM2, LIME1, POLD4, COG4, MAMDC4, RER1, EEPD1, BRICD5, WASHC1, CNIH2, ZFPL1, RHBDL1, CYP2D6, UCN, PGAM2, MUS81, HEXD, SAFB2, YJU2B, PCP2, UAP1L1, TNFRSF12A, RHOB, CYTH1, NOL12, LMBR1L, ARRDC1, ZNF316, STK11IP, HTRA2, FAM229A, TREX1, HSD3B7, TRIM39, KCTD13, MIB2, SLC25A14, PSD4, SLC25A29, LIN37, ELMO3, ELMOD3, ZFTRAF1, CLDND2, YJEFN3, REC8, SPACA6, GLYCTK, SOFU1, ZNF513, LCAT, CFAP119, IGFLR1, SLC25A28, LMF2, CEL, IFFO1, SPOCD1, ARMH1, CXorf65, RAPSN, CCDC88B, ZFYVE27, ZNF276, DHX16, C2CD2L, TMEM259, CLDN9, HMGN2, BAIAP3, HOOK2, CLDN15, TNK2, TAFAZZIN, CTSK, WHR1, ARHGAP4, RHOT2, AGER, OTUD5, AUP1, SAXO4, EFEMP2, WFIKKN1, UFD1, ATP8B3, CCDC24, DCST2, ZNF18, VPS16, DCAF15, SPSB3, ISL2, SNRNP70, DRC12, RXRB, PABPN1, MST1, KLC1, PHYKPL, PRR14, CLN3, TBX19, TMEM79, HAUS7
Column: 41590_2019_347_MOESM3_ESM.xlsx-ENSG_IDs-m4_b

Paper: PMC6472965 (part 6 of 12)
